Paper: PMC12255438
Source: Rummagene, which extracts columns of genes from supplementary tables. Genes are given as human symbols even where the study used another organism, and not in the table's order.

Column: mmc1.pdf-0-Assay
Genes (6): NTF3, NPPB, CCL28, CCL25, TF, IL17D

Column: mmc1.pdf-6-Marker_2
Genes (15): HAVCR1, ACE2, CTSL, SLAMF1, CDCP1, THBS2, VSIG2, MERTK, PRELP, XCL1, TNFRSF13B, CCL28, GDNF, IL6, CCL23

Column: mmc1.pdf-6-Marker_2_2
Genes (11): MARCO, CDCP1, TNF, STAMBP, IL2, PRELP, SLAMF1, MERTK, SIRT2, AXIN1, SULT1A1
